Paper: PMC10362583
Gene lists read by software from the paper's tables and supplementary files (Rummagene). Names were converted to human gene symbols, whatever the organism studied; row order is not kept.

Column: 40001_2023_1193_MOESM1_ESM.xlsx-Table_S1-Table_S1_Extraction_of_BM_genes_in_CD_group; 40001_2023_1193_MOESM1_ESM.xlsx-Table_S5-Table_S5_Extraction_of_BM_genes_in_CD_UC_group
Caption: heat map and a volcano plot were drawn (Fig. 2A, B and Additional file **1**)  Additional file 1. Additional tables S1-S7
Genes (211): ACAN, ACHE, ADAM10, ADAM17, ADAM9, ADAMTS1, ADAMTS10, ADAMTS13, ADAMTS14, ADAMTS15, ADAMTS16, ADAMTS17, ADAMTS18, ADAMTS19, ADAMTS2, ADAMTS20, ADAMTS3, ADAMTS4, ADAMTS5, ADAMTS6, ADAMTS7, ADAMTS8, ADAMTS9, AGRN, AMELX, AMTN, ANG, BCAN, BGN, CCDC80, CD151, CD44, COL12A1, COL13A1, COL14A1, COL15A1, COL17A1, COL18A1, COL28A1, COL2A1, COL4A1, COL4A2, COL4A3, COL4A4, COL4A5, COL4A6, COL5A1, COL6A1, COL6A2, COL6A3, COL7A1, COL8A1, COL8A2, COL9A1, COL9A2, COL9A3, COLQ, CSPG4, CST3, CTSA, CTSB, CTSD, DAG1, DCC, DCN, DDR1, DDR2, ECM1, EFEMP1, EFEMP2, EGFL6, EGFLAM, FBLN1, FBLN2, FBLN5, FBN1, FBN2, FBN3, FGF9, FMOD, FN1, FRAS1, FREM1, FREM2, GPC1, GPC2, GPC3, GPC4, GPC5, GPC6, HAPLN1, HAPLN2, HMCN1, HSPG2, ISLR, ITGA1, ITGA10, ITGA2, ITGA2B, ITGA3, ITGA4, ITGA5, ITGA6, ITGA7, ITGA8, ITGA9, ITGAM, ITGAV, ITGAX, ITGB1, ITGB2, ITGB3, ITGB4, ITGB5, ITGB6, ITGB7, ITGB8, LAD1, LAMA1, LAMA2, LAMA3, LAMA4, LAMA5, LAMB1, LAMB2, LAMB3, LAMB4, LAMC1, LAMC2, LAMC3, LOXL1, LOXL2, LOXL4, LUM, MATN1, MATN2, MATN4, MEGF6, MEGF9, MEP1A, MEP1B, MMP1, MMP14, MMP17, MMP2, MMP21, MMP26, MMP7, MMRN2, MPZL2, MUSK, NELL1, NELL2, NID1, NID2, NPNT, NTN1, NTN4, OGN, OPTC, PAPLN, PHF13, PODN, POSTN, PTN, PTPRF, PXDN, PXDNL, RECK, ROBO1, ROBO2, ROBO3, ROBO4, RPSA, SDC1, SDC4, SEMA3B, SERPINF1, SLIT1, SLIT2, SLIT3, SMC3, SMOC1, SMOC2, SPARC, SPARCL1, SPOCK1, SPOCK2, SPOCK3, SPON1, SPON2, TGFB2, TGFBI, THBS1, THBS2, THBS4, TIMP1, TIMP2, TIMP3, TINAG, TINAGL1, TLL1, TNC, UNC5A, UNC5B, UNC5C, UNC5D, USH2A, VCAN, VTN, VWA1

Column: 40001_2023_1193_MOESM1_ESM.xlsx-Table_S2-Table_S2_Differental_expression_genes_in_CD_group
Caption: heat map and a volcano plot were drawn (Fig. 2A, B and Additional file **1**)  Additional file 1. Additional tables S1-S7
Genes (83): ACAN, ADAMTS1, ADAMTS17, ADAMTS19, ADAMTS2, ADAMTS3, ADAMTS4, ADAMTS6, ADAMTS7, ADAMTS9, BGN, COL12A1, COL14A1, COL15A1, COL17A1, COL18A1, COL2A1, COL4A1, COL4A2, COL5A1, COL6A1, COL6A2, COL6A3, COL7A1, COL8A1, COL8A2, DCN, DDR1, EFEMP1, EFEMP2, EGFL6, EGFLAM, FBLN1, FBLN5, FGF9, GPC6, HSPG2, ISLR, ITGA5, ITGA8, ITGA9, ITGAX, ITGB3, ITGB6, LAMA1, LAMA4, LAMA5, LAMB2, LAMB3, LAMC1, LAMC2, LOXL2, LUM, MATN2, MATN4, MEP1A, MEP1B, MMP1, MMP14, MMP2, MMP7, MMRN2, NID1, NTN1, PODN, PTPRF, ROBO4, SERPINF1, SMOC2, SPARC, SPARCL1, SPON2, TGFBI, THBS1, THBS2, TIMP1, TIMP2, TINAG, TNC, UNC5A, VCAN, VTN, VWA1

Column: 40001_2023_1193_MOESM1_ESM.xlsx-Table_S3-Table_S3_Extraction_of_BM_genes_in_UC_group
Caption: heat map and a volcano plot were drawn (Fig. 2A, B and Additional file **1**)  Additional file 1. Additional tables S1-S7
Genes (221): ACAN, ACHE, ADAM10, ADAM17, ADAM9, ADAMTS1, ADAMTS10, ADAMTS13, ADAMTS14, ADAMTS15, ADAMTS16, ADAMTS17, ADAMTS18, ADAMTS19, ADAMTS2, ADAMTS20, ADAMTS3, ADAMTS4, ADAMTS5, ADAMTS6, ADAMTS7, ADAMTS8, ADAMTS9, AGRN, AMELX, AMTN, ANG, BCAN, BGN, CCDC80, CD151, CD44, COL12A1, COL13A1, COL14A1, COL15A1, COL17A1, COL18A1, COL28A1, COL2A1, COL4A1, COL4A2, COL4A3, COL4A4, COL4A5, COL4A6, COL5A1, COL6A1, COL6A2, COL6A3, COL7A1, COL8A1, COL8A2, COL9A1, COL9A2, COL9A3, COLQ, CSPG4, CST3, CTSA, CTSB, CTSD, DAG1, DCC, DCN, DDR1, DDR2, ECM1, EFEMP1, EFEMP2, EGFL6, EGFLAM, EVA1A, EVA1C, FBLN1, FBLN2, FBLN5, FBN1, FBN2, FBN3, FGF9, FMOD, FN1, FRAS1, FREM1, FREM2, FREM3, GPC1, GPC2, GPC3, GPC4, GPC5, GPC6, HAPLN1, HAPLN2, HMCN1, HMCN2, HSPG2, ISLR, ITGA1, ITGA10, ITGA2, ITGA2B, ITGA3, ITGA4, ITGA5, ITGA6, ITGA7, ITGA8, ITGA9, ITGAM, ITGAV, ITGAX, ITGB1, ITGB2, ITGB3, ITGB4, ITGB5, ITGB6, ITGB7, ITGB8, LAD1, LAMA1, LAMA2, LAMA3, LAMA4, LAMA5, LAMB1, LAMB2, LAMB3, LAMB4, LAMC1, LAMC2, LAMC3, LOXL1, LOXL2, LOXL4, LUM, MATN1, MATN2, MATN4, MEGF6, MEGF9, MEP1A, MEP1B, MMP1, MMP14, MMP17, MMP2, MMP21, MMP26, MMP7, MMRN2, MPZL2, MUSK, NELL1, NELL2, NID1, NID2, NPNT, NTN1, NTN4, OGN, OPTC, P3H1, P3H2, PAPLN, PHF13, PODN, POSTN, PTN, PTPRF, PXDN, PXDNL, RECK, ROBO1, ROBO2, ROBO3, ROBO4, RPSA, SDC1, SDC4, SEMA3B, SERPINF1, SLIT1, SLIT2, SLIT3, SMC3, SMOC1, SMOC2, SPARC, SPARCL1, SPOCK1, SPOCK2, SPOCK3, SPON1, SPON2, TENM1, TENM2, TENM3, TENM4, TGFB2, TGFBI, THBS1, THBS2, THBS4, TIMP1, TIMP2, TIMP3, TINAG, TINAGL1, TLL1, TNC, UNC5A, UNC5B, UNC5C, UNC5D, USH2A, VCAN, VTN, VWA1

Column: 40001_2023_1193_MOESM1_ESM.xlsx-Table_S4-Table_S4_Differental_expression_genes_in_UC_group
Caption: heat map and a volcano plot were drawn (Fig. 2A, B and Additional file **1**)  Additional file 1. Additional tables S1-S7
Genes (101): ACAN, ADAM10, ADAMTS1, ADAMTS13, ADAMTS17, ADAMTS19, ADAMTS2, ADAMTS20, ADAMTS3, ADAMTS4, ADAMTS6, ADAMTS9, ANG, BCAN, BGN, CCDC80, CD151, COL12A1, COL14A1, COL15A1, COL17A1, COL2A1, COL4A1, COL4A2, COL4A6, COL5A1, COL6A3, COL8A1, COL8A2, CST3, CTSA, CTSD, DDR1, EFEMP1, EGFL6, EGFLAM, FBLN2, FBN1, FBN3, FGF9, FREM1, FREM2, GPC6, HAPLN1, HAPLN2, HMCN2, ITGA3, ITGA5, ITGB1, ITGB4, ITGB5, ITGB6, LAD1, LAMA1, LAMB3, LAMB4, LAMC1, LOXL1, LOXL2, LUM, MATN2, MATN4, MEP1A, MEP1B, MMP1, MMP14, MMP2, MMP7, MMRN2, MPZL2, NID1, NID2, OGN, OPTC, PODN, POSTN, PTPRF, RECK, ROBO4, SDC4, SEMA3B, SERPINF1, SLIT2, SMOC2, SPARC, SPARCL1, TENM1, TENM2, TGFBI, THBS1, THBS2, TIMP1, TIMP2, TINAG, TLL1, TNC, UNC5B, UNC5C, UNC5D, USH2A, VCAN

Column: 40001_2023_1193_MOESM1_ESM.xlsx-Table_S6-Table_S6_Differental_expression_genes_in_CD_UC_group
Caption: heat map and a volcano plot were drawn (Fig. 2A, B and Additional file **1**)  Additional file 1. Additional tables S1-S7
Genes (56): ACAN, ADAMTS1, ADAMTS13, ADAMTS2, ADAMTS3, ADAMTS9, BCAN, BGN, CCDC80, COL14A1, COL15A1, COL2A1, COL4A1, COL5A1, COL6A3, COL8A1, DCN, EGFL6, FBLN2, FGF9, FREM1, FREM2, HAPLN1, HAPLN2, ITGA6, ITGAV, ITGB1, ITGB2, LAMA1, LAMB4, LOXL1, LUM, MATN1, MEP1A, MEP1B, MMP2, MMP7, MPZL2, NID2, OGN, POSTN, PTPRF, RECK, ROBO1, SEMA3B, SERPINF1, SMC3, SPARC, SPARCL1, THBS1, THBS2, TIMP3, UNC5D, USH2A, VCAN, VTN

Column: 40001_2023_Article_1193.pdf-2-CD_group
Genes (10): ADAMTS1, ADAMTS17, ADAMTS19, ADAMTS2, ADAMTS3, ADAMTS4, ADAMTS6, ADAMTS7, ADAMTS9, SPON2

Column: 40001_2023_Article_1193.pdf-2-Unnamed_1
Genes (6): ADAMTS17, ADAMTS19, ADAMTS3, ADAMTS4, ADAMTS6, SPON2

Column: 40001_2023_Article_1193.pdf-2-UC_group
Genes (10): ADAMTS1, ADAMTS13, ADAMTS17, ADAMTS19, ADAMTS2, ADAMTS20, ADAMTS3, ADAMTS4, ADAMTS6, ADAMTS9

Column: 40001_2023_Article_1193.pdf-2-Unnamed_2
Genes (6): ADAMTS13, ADAMTS17, ADAMTS2, ADAMTS3, ADAMTS4, ADAMTS9

Column: 40001_2023_Article_1193.pdf-2-CD_UC_group
Genes (10): ADAMTS2, CD44, COL5A1, FBLN2, LOXL1, LUM, MMP2, POSTN, SPARC, VCAN

Column: 40001_2023_Article_1193.pdf-2-Unnamed_3
Genes (7): ADAMTS2, COL5A1, LOXL1, LUM, POSTN, SPARC, VCAN
